Paper: PMC3601070
Source: Rummagene, which extracts columns of genes from supplementary tables. Genes are given as human symbols even where the study used another organism, and not in the table's order.

Column: pone.0059459.s003.docx-0-Gene
Caption: Table S2 lists the 9 differentially expressed genes unique to HCV-HCC and **Table S3**  Genes with >2-fold change in expression unique to HBV-related HCC compared to normal liver.(DOCX)  Click here for additional data file
Genes (262): EIF3B, EPPK1, TBC1D31, CD109, QSER1, HOXA13, HS2ST1, TMEM65, ACSL4, ZIC2, PHACTR2, PEA15, POLR2K, NTAQ1, ZBTB41, STC1, TUFT1, CKAP2, SELENOP, DTL, CRTAP, CENPK, G6PD, STK39, FBXO32, RBM15, BIRC3, MED30, CDKN2B, SRXN1, MZT1, CTSC, NEDD9, NCAPG, AXIN2, TMCC1, VASH2, GPD2, GPNMB, KLF6, ITGA6, YWHAZ, GDAP1, DOCK7, TGIF1, GLUD2, SELENOM, FGF13, EPDR1, NRCAM, GRK3, IFNGR1, MTERF3, ITGA2, GLUL, H2AX, BUB1B, SLC39A10, PTPRG, UTP14A, NUF2, NUDCD1, ZFP36L2, PSPH, B3GNT5, OGT, ILF2, RNF157, LRP11, CHML, SMC2, MAGEA6, ATP6V1C1, BIRC5, PHLDA2, ZIC1, TNFAIP3, H2BC21, SPTAN1, RASEF, JAG1, H2AC6, CLIP4, KIF4A, SQSTM1, LIN28B, CDK1, ME1, LANCL1, CDCA7, BRD3OS, ZNF207, PLA2G4C, MAGEA1, HSPB1, TMEM38B, SLC25A32, MTHFD1L, H2AC18, DLAT, TUSC3, ASAP1, IL32, ACKR3, FANCD2, LARP1, UGT1A8, CHD7, PRCC, DLG5, PIR, MYC, COX7B2, ERAP2, CST1, H1-2, UPF3A, PGC, SOD2, ARPP19, NEU1, PTK2, PHF6, SLC26A2, EML6, GJC1, ZFAND5, DHRS2, VPS13C, BUB1, ASPH, CENPF, FIGNL1, MRPL13, ZHX1, SKAP2, ANP32E, SYNJ2, TRNT1, RASAL2, ANXA2, VPS13B, UXS1, LNPEP, CD55, APOLD1, UBE2Q2, BAG2, RFC3, SPTSSA, SLC39A4, DPH3, COL4A2, NIPAL2, FEM1C, OSBPL3, TNFRSF21, GLMP, NUP37, POU2AF3, GREB1, COL4A1, TRIP13, BOP1, LAMC1, TDRKH, ZNF7, TRRAP, CAPRIN1, RRAGD, SACS, GOLGA8A, DERL1, SRGAP2C, CSE1L, FMNL2, PRAG1, RGS1, TM4SF1, PAGE4, TMEM165, TKT, PDK4, LRP12, ZBTB38, C8orf33, DPP4, POGK, JMY, KIF20A, PABIR2, CAMSAP2, LAPTM4B, GPR158, TMEM267, TBL1XR1, LONRF2, DCTN4, PPP1R2, CDKN2A, SLC38A1, ADAM9, PTBP2, IGF2BP3, SULT1C2, KHDC4, CCL15, C12orf75, TMEM98, NCOA2, TRIM16, AGO2, AKR1C1, CXCL11, CDC20, SQLE, WHRN, ITGAV, NEDD4L, KIF2A, SACK1D, SLC7A11, RAP2A, EBF1, FERMT1, CHMP4C, SESTD1, NBPF8, SMC4, TCERG1, SF3B4, BCAT1, PPP1R9A, POLR3C, DCAF13, YTHDF3, UBE2S, DLGAP5, UBAP2L, SRPK2, MERTK, KNL1, ASAP2, UBR5, RCOR3, SGO2, PDE4DIP, SMARCC1, NXT2, ANKRD27, ENAH, CPAP, TMEM64, CHD2, SERPINI1, HMGCS1, HSP90AB1, KDM3B, PLCB1, PDP1, HOXA3, ACSL6

Column: pone.0059459.s001.docx-0-Gene_symbol
Caption: liver (p<0.05, one-way Anova, Figure 1D). Primer sequences for RT qPCR are listed in **Table S1**  Primer sequences used for qRT-PCR in normal, haemochromatosis background liver and haemochromatosis-related HCC.(DOCX)  Click here for additional data file
Genes (11): SPP1, MAP2, CD109, AKR1C1, LEF1, SLC1A4, VSIG10, TSPAN8, PTGFRN, SPINK1, OR2I1

Column: pone.0059459.s002.docx-0-Gene
Caption: **Table S2**  Genes with >2-fold change in expression unique to HCV-related HCC compared to normal liver.(DOCX)  Click here for additional data file
Genes (9): TOP2A, DDX60, FZD6, ISG15, LYZ, IFI27, KRT23, MTR, FAM169A
